Paper: PMC9163072
Source: Rummagene, which extracts columns of genes from supplementary tables. Genes are given as human symbols even where the study used another organism, and not in the table's order.

Column: 41467_2022_30684_MOESM5_ESM.xlsx-Fig_4b-Unnamed_2; 41467_2022_30684_MOESM5_ESM.xlsx-Fig_4c-Unnamed_2; 41467_2022_30684_MOESM5_ESM.xlsx-SI_Fig_11c-Unnamed_2
Genes (55): ELK4, SOX9, CEBPA, DDIT3, RELA, NFKBIA, STAT6, FOS, ETS1, ATF2, IRF9, FOXO4, E2F1, GLI3, IRF3, STAT1, MITF, NFKB1, MYC, FOXO1, SMAD1, ATF4, NFATC1, STAT2, MEF2C, FOXO3, RELB, STAT3, TP73, GLI1, ESR1, SMAD4, MAX, NFKB2, PPARA, THRB, LEF1, STAT5A, CREB1, ELK1, TCF3, JUN, TP53, TEAD1, NR4A1, HIF1A, IRF5, REL, IRF7, JUND, ZBTB17, BCL3, SP1, SMAD2, EPAS1

Column: 41467_2022_30684_MOESM5_ESM.xlsx-Fig_6b-Unnamed_2
Genes (55): CXCL12, ADIPOQ, FASLG, PF4, TNF, PECAM1, CSF1, CCL5, IL17A, CSF2, SPP1, IL13, TSLP, IL10, IL1B, CCL11, IL15, CCL3, IFNB1, THBS1, VEGFA, CD40LG, EPO, IL6, TGFB1, NAMPT, APOE, IL33, SERPING1, A2M, C5, DLL1, GAS6, COL18A1, FGF1, IL26, ANGPT1, LPA, IL22, CCL2, PLAU, IL1A, SEMA4D, OSM, IGF1, IL7, BMP4, INHBB, GDF15, SAA1, IFNG, IL1RN, IL4, WNT7A, RARRES2

Column: 41467_2022_30684_MOESM5_ESM.xlsx-Fig_6d-Unnamed_2; 41467_2022_30684_MOESM5_ESM.xlsx-Fig_6g-Unnamed_2
Genes (74): RARA, E2F3, IRF1, MYC, STAT1, MYB, TCF3, RUNX1, NFE2L2, PAX8, NR3C1, REST, STAT2, PPARG, POU2F1, CEBPA, ELK1, SRF, HSF1, SREBF1, TWIST1, ATF2, STAT6, RELB, NFKB2, RELA, FOXM1, STAT5A, USF1, JUN, SPI1, RUNX3, MITF, ATF1, FOSL1, STAT3, FLI1, REL, E2F1, IRF9, ZEB1, HNF1A, TFDP1, EPAS1, E2F2, TP53, NFIC, JUND, ATF4, SREBF2, RXRA, FOXO3, YY1, CREB1, TCF7L2, PPARA, ETS1, SMAD3, FOXO4, STAT5B, STAT4, RFX5, HIF1A, SP1, NFKB1, AR, VDR, SMAD4, SP3, CEBPB, FOXO1, ESR1, ETS2, FOS

Column: 41467_2022_30684_MOESM5_ESM.xlsx-SI_Fig_12a-Unnamed_6
Genes (5): TICAM2, RALBP1, RALA, EXOC2, CTNND1

Column: 41467_2022_30684_MOESM5_ESM.xlsx-SI_Fig_12b-Unnamed_4
Genes (12): STK3, YAP1, BRAF, RASSF1, GNAQ, TEAD1, SRGAP2, RASSF5, RALGDS, ARAF, LATS2, HRAS

Column: 41467_2022_30684_MOESM5_ESM.xlsx-SI_Fig_12c-Unnamed_3
Genes (10): GIT1, TNFRSF1B, LCK, ZBTB17, EFNA1, TBK1, FGF2, SMO, IKBKB, BTC

Column: 41467_2022_30684_MOESM5_ESM.xlsx-SI_Fig_14-Unnamed_2
Genes (58): SMAD4, TFDP1, ETS1, CEBPB, GLI2, TCF7L2, ETS2, ELK1, NFKB1, STAT1, FOXO3, STAT5A, SREBF1, ESR1, MYB, TP63, IRF1, PPARA, TP53, POU2F1, HIF1A, RELA, JUN, FOS, SP1, RARA, GATA1, SPI1, FOXM1, FLI1, STAT5B, HSF1, MYC, ATF4, AR, SMAD3, RELB, ATF2, CEBPA, GATA3, REL, STAT3, TCF3, GATA2, FOXO4, REST, PPARG, LEF1, SOX9, MITF, CREB1, FOXO1, NFYA, NFKB2, YY1, EGR1, E2F1, VDR
